Paper: PMC12446524
Gene lists read by software from the paper's tables and supplementary files (Rummagene). Names were converted to human gene symbols, whatever the organism studied; row order is not kept.

Column: BVTH_VTH-2025-000366-mmc1.pdf-8-Unnamed_0
Genes (8): B2M, CD34, CDH5, GAPDH, KDR, PECAM1, TBP, VWF
